Paper: PMC11074383
Gene lists read by software from the paper's tables and supplementary files (Rummagene). Names were converted to human gene symbols, whatever the organism studied; row order is not kept.

Column: DataSheet_1.pdf-0-Antibodies_used_for_flow_cytometry
Genes (13): CD19 CD38 CD4 CD44 CD69 CXCR5 FCER2 NT5E PDCD1LG2 PTPRC SDC1 SELL SPN
